Paper: PMC4836726
Gene lists read by software from the paper's tables and supplementary files (Rummagene). Names were converted to human gene symbols, whatever the organism studied; row order is not kept.

Column: pone.0153543.s001.docx-2-Table_C_Q-PCR_Primers_Used_for_CNV_Validation
Caption: ¶ Membership of the GenTAC Registry Consortium is listed in **S1 File**  Supporting Information.Part A, Supplemental Acknowledgements. Fig A, Distributions of LogR Ratio Standard Deviations and Wave Factors. Fig B, LogR Ratio Standard Deviations vs. Number of CNVs Called. Table A, Rates of Autosomal CNVs in ETAAD Cases and Controls. Table B, Control Datasets Used for Analysis. Table C, Q-PCR Primers Used for CNV Validation. Table D, Q-PCR Validation Results for Rare CNVs.(DOCX)  Click here for additional data file
Genes (43): ABCC1 PDLIM7 ADAM12 CNTN6 CRKL ARSB BCAP29 KSR1 SMYD3 LAMA4 FOXM1 ISM1 TJP2 BRCC3 LRP6 WDR64 SPECC1L TSPAN9 ERICH1 CLSTN2 PMP22 AKAP13 TRIM60 PTCH1 MYH11 LAMB1 FH GJA3 CXADR PCSK6 RAB36 C3 TRIM61 PTPN18 RPL38 DOCK8 HS3ST3B1 CTSB PRMT8 SPTLC3 GPRC5C BGN CHL1
